Paper: PMC11426050
Source: Rummagene, which extracts columns of genes from supplementary tables. Genes are given as human symbols even where the study used another organism, and not in the table's order.

Column: mmc2.xlsx-Table_S1-Supplementary_Table_S1_Primers_for_qPCR
Genes (18): ACLY APOB CCNB2 CDK1 CDKN1A CDKN2B FABP4 FABP5 FASN GAPDH HMGCR LPL MTTP MYH6 MYOD1 MYOG PCNA SQLE

Column: mmc2.xlsx-Table_S4-Supplementary_Table_S4_Predicting_potential_transcription_factor_binding_sites_on_the_IGFBP7_promoter_region
Genes (311): AHR AHRR AR ARID3A ARNT ASCL1 ASCL2 ATF2 ATOH8 BACH2 BATF BCL11A BCL6 BHLHE40 BHLHE41 BPTF BRCA1 BRD2 BRD3 BRD4 BTAF1 CAMTA2 CBFB CBX1 CDK7 CDK8 CDK9 CDX2 CEBPA CEBPB CENPA CHD1 CIITA CLOCK COL11A2 CREB1 CREB3L3 CREBBP CTBP2 CTCF DBP DUX4 E2F1 E2F4 E2F6 EBF1 EGR1 ELF1 EOMES EP300 EPAS1 ERG ESR1 ESR2 ESRRA ETS1 ETS2 ETV4 ETV5 EVX1 EVX2 EWSR1 EZH2 FIGLA FLI1 FOS FOSL1 FOSL2 FOXA1 FOXA2 FOXD3 FOXI1 FOXJ2 FOXK2 FOXM1 FOXO3 FOXO4 FOXP1 GABPA GATA1 GATA2 GATA3 GATA4 GFI1 GFI1B GLYR1 GRHL2 GTF2B GTF2I GTF3A GTF3C2 GZF1 HAND1 HAND2 HCFC1 HDAC1 HDAC6 HDX HES1 HES4 HESX1 HEY1 HHEX HIF1A HNF4A HNF4G HOXA11 HOXA9 HOXD10 ICE2 ID2 IRF1 IRF2 IRF3 IRF4 IRF9 JMJD6 JUN JUNB JUND KAT2B KAT5 KDM1A KDM5B KLF1 KLF13 KLF4 KLF5 KLF6 KMT2A LMNB1 LMO2 LYL1 MAF MAFB MAX MAZ MED1 MED12 MEF2A MEF2C MITF MRE11 MTA3 MXI1 MYB MYC MYOD1 MYOG NANOG NCOR1 NCOR2 NEUROD1 NEUROG3 NFAT5 NFATC1 NFE2 NFIC NFYA NFYB NFYC NIPBL NKX2-1 NKX3-1 NOTCH1 NR0B1 NR1D1 NR2C1 NR2C2 NR2F2 NR3C1 NR5A2 NRF1 NRIP1 OTX2 PATZ1 PAX5 PBX3 PCGF2 PDX1 PGR PHF8 PIAS1 PLAG1 PML POLR2A POLR3A POU2F1 POU5F1 PPARA PPARD PPARG PRAME PRDM1 PRDM14 PRKDC PURA RAC3 RAD21 RARA RARB RARG RB1 RBL2 RBPJ RCOR1 RELA REPIN1 REST RFX5 RORA RREB1 RUNX1 RUNX1T1 RUNX3 RXRA RXRB RXRG SETDB1 SIN3A SMAD1 SMAD2 SMAD3 SMAD4 SMARCA4 SMARCC1 SMARCC2 SMC1A SMC3 SNAI1 SNAI2 SOX1 SOX10 SOX11 SOX17 SOX2 SOX4 SOX9 SP1 SP2 SP3 SP7 SPI1 SPIB SRC SREBF1 SRF STAG1 STAT1 STAT2 STAT3 STAT4 STAT5A STAT6 SUMO2 SUZ12 TAF1 TAL1 TBP TBX15 TBX2 TBX21 TBX3 TBX5 TBXT TCF12 TCF15 TCF21 TCF3 TCF4 TCF7L2 TEAD4 TF TFAP2A TFAP2C TFAP4 TFDP1 TFEB TFEC TGIF1 THAP11 TOP1 TP53 TP63 TP73 TRIM24 TRIM28 TRIM63 TWIST1 TWIST2 UBP1 USF1 USF2 VDR VEZF1 WT1 YBX1 YBX2 YY1 ZBTB10 ZBTB33 ZBTB4 ZEB1 ZKSCAN1 ZNF143 ZNF263 ZNF274 ZNF280D ZNF384 ZNF76 ZNF92
